Paper: PMC6826865
Gene lists read by software from the paper's tables and supplementary files (Rummagene). Names were converted to human gene symbols, whatever the organism studied; row order is not kept.

Column: cancers-11-01473.nxml--Official_Gene_Symbol
Caption: the circRNA IDs used in the databases ArrayStar and circBase [22] are summarized in **Table 2**  List of circular RNAs (circRNAs) with at least a fourfold differential expression between the matched malignant vs. adjacent normal tissue samples (n = 7) in the microarray discovery study phase. The three circRNAs selected for further examination in this study are marked in bold lettersEGLN3SCARB1NETO2PRELID2CYP24A1RMSTNOX4RSU1SLC7A8SCNN1ACGNL1RHOBTB3
Genes (10): SLC7A8, PRELID2, CYP24A1, CGNL1, NETO2, SCNN1A, RSU1, SCARB1, EGLN3, NOX4
